Paper: PMC7075263
Source: Rummagene, which extracts columns of genes from supplementary tables. Genes are given as human symbols even where the study used another organism, and not in the table's order.

Column: supp_072850.119_Supplemental_Data_5.xlsx-F0-Table
Caption: Supplemental Material
Genes (6): ATP5PF, F8, F3, F2, F5, F7
